Paper: PMC11986457
Gene lists read by software from the paper's tables and supplementary files (Rummagene). Names were converted to human gene symbols, whatever the organism studied; row order is not kept.

Column: 1672-9145-2025-57-3-327.nxml--Targets
Genes (7): CD33, CD38, CD46, CD5, IL3RA, PTPRC, TNFRSF8
